Gene lists read by software from the paper's tables and supplementary files (Rummagene). Names were converted to human gene symbols, whatever the organism studied; row order is not kept.

Genes (9): PON1 KCNH7 FIGN GRB14 IGF2 ZBTB16 THADA MAPRE1 ADIPOR2
Column: biomedicines-13-00709.nxml-Table_1-Gene

Paper: PMC11940587
